Source: Rummagene, which extracts columns of genes from supplementary tables. Genes are given as human symbols even where the study used another organism, and not in the table's order.

Genes (10): S100A9 ATP6V1B2 ATP6V1F S100A8 ATP6V0A1 ATP6V1D ATP6V0D1 ATP6V1C1 TCIRG1 ATP6V1E1
Column: 41420_2022_1158_MOESM1_ESM.docx-0-Gene
Caption: PCR System. All primers were obtained from PrimerBank (https://pga.mgh.harvard.edu/primerbank/index.html) and listed in Supplementary Table **1**  Supplementary file

Paper: PMC9379883
